Paper: PMC4771096
Source: Rummagene, which extracts columns of genes from supplementary tables. Genes are given as human symbols even where the study used another organism, and not in the table's order.

Column: ijmm-37-03-0613.nxml--Gene
Caption: Scientific, Waltham, MA, USA according to the manufacturer's instructions. Primer sets are described in **Table I**  Primers used for quantitative PCRCYP2E1BiPCHOPCX32CX43GAPDH
Genes (5): DDIT3, GJB1, CYP2E1, GJA1, GAPDH
